Paper: PMC4426691
Gene lists read by software from the paper's tables and supplementary files (Rummagene). Names were converted to human gene symbols, whatever the organism studied; row order is not kept.

Column: srep10207-s1.doc-5-Component; srep10207.pdf-1-This_study; srep10207.pdf-2-Global
Caption: Supplementary Information
Genes (6): BAG6 C6orf47 CLIC1 GPANK1 MSH5 PRB3

Column: srep10207.pdf-0-G1
Genes (5): BAG6 C6orf47 CLIC1 GPANK1 MSH5
